Source: Rummagene, which extracts columns of genes from supplementary tables. Genes are given as human symbols even where the study used another organism, and not in the table's order.

Genes (11): BMF, BCL2L2, BAX, BCL2L10, BCL2L13, HRK, BCL2L11, PMAIP1, BID, BBC3, BAD
Column: 41467_2018_5815_MOESM6_ESM.xlsx-BCL-2_Dependency-Supplemental_Table_3_BCL-2_family_gene_expression_correlates_of_BCL-2_dependency; 41467_2018_5815_MOESM6_ESM.xlsx-BCL-XL_Dependency-Supplemental_Table_3_BCL-2_family_gene_expression_correlates_of_BCL-XL_dependency; 41467_2018_5815_MOESM6_ESM.xlsx-MCL-1_Dependency-Supplemental_Table_3_BCL-2_family_gene_expression_correlates_of_MCL-1_dependency
Caption: scores for each gene were calculated relative to the vehicle control sample (Supplementary Table **4**)  Supplementary Data 3

Genes (377): SF3B1, FOXA2, CBL, SLC16A3, ZEB1, BCL2L2, INTS4, SKP2, ACVR2B, ZNF217, HDAC1, PGAM1, CDK9, AR, HDAC3, EPHA8, CDK3, PIK3CG, PCK1, AURKA, BCL2A1, STAT4, ACVRL1, HDAC4, PIK3CD, CDK7, CSF1R, UQCR10, PRKACB, EPHB3, FLT3, MPL, STAT3, HK2, DNMT3B, RICTOR, ACVR1B, KDR, HDAC5, IDH3B, ARAF, STAT2, SMO, STAT5B, LIFR, DVL1, ABL2, IKBKE, EPHB2, FASN, USP9X, RPL5, SOX2, JAK3, DNMT3A, SLC16A7, NOTCH4, MAPK9, GNAQ, H1-2, MAP2K2, CTCF, THAP11, FGFR4, TIE1, KAT6A, MAPK3, PTPN11, NFE2L3, LMO1, FOXL2, HDAC6, CAD, CREBBP, NFKB2, STAT1, PRKCE, GPI, MST1R, PRKCG, PRKAB2, PRKCZ, ALK, PRKCD, CDK8, CDK4, EGR3, MAP2K1, PRKCA, TGFBR2, ESRRB, HSP90AB1, PRKACG, EPHB1, BRD4, EP300, EPHA1, RALB, TSHR, MAP3K1, AJUBA, DVL2, PGD, ABL1, BRAF, PRKAR2B, TYRO3, PRX, ESR1, PRKACA, MTOR, CHEK2, DNMT1, EGFR, GNA11, MCL1, HDAC9, FGFR2, SMAD2, RHOA, JAK2, TGFBR1, PIK3CB, KRAS, NSD1, BLK, ESR2, MYD88, EPAS1, IDH2, AKT2, PARP10, PTK2, PRKAR1B, NKX2-1, PRKAA1, CDK5, RORA, AXL, E2F3, AURKC, XIAP, SLC2A1, NRAS, SRC, B4GALT3, RET, PRKAG2, MYCN, ADSS2, CS, DDR1, GLI1, BMPR1B, TYK2, EPHA3, TBX3, STAT6, SETBP1, TET1, NANOG, IDH3G, TAF1, FBP2, CDK1, TALDO1, SMAD6, LCK, ACVR2A, LDHC, KMT2A, POU5F1, SMAD4, PKN3, NEDD9, PDK1, SLC2A3, CARD11, MAPK8IP1, RPIA, AKT1, SNAI2, ELF3, MYC, H3C2, SMAD7, EPHA7, EPHB4, LDHA, PRKAG1, PDK3, NOTCH1, FLT1, KIT, ERBB4, ROCK1, FRK, MAP2K4, IDH3A, MAPK13, MAPK12, NOTCH2, YES1, TLR4, CRKL, SOX17, CDKN2C, MUSK, H3-3A, BTK, SMAD3, MAP3K8, GLI3, GNAS, SIN3A, HCK, DVL3, SLC25A1, RPS6KB1, PKN2, MOS, KLF4, SLC16A1, PAK1, BDH1, STK11, FGR, MAPK8, H2BC5, RPTOR, NOTCH3, PRKAA2, ENO3, ACVR1C, CCND1, CDC37, PTCH1, PGK1, BCL2, PPP2R1A, CHUK, FYN, SYK, EPHA6, RGN, TSHZ3, FGFR3, FH, RELB, CDK6, TET2, SMAD1, HDAC7, FBP1, EZH2, MECOM, GAPDH, PDGFRA, NFE2L2, HSP90AA1, ACLY, RAD21, SDHA, ERCC2, PRKCB, IDH1, RPL22, YAP1, TBL1XR1, HRAS, HDAC10, TUBD1, INSR, RAF1, CDK12, PKM, PIK3CA, PCBP1, JAK1, MAP2K5, CCNE1, REL, U2AF1, BMPR2, POLQ, CDK2, ARID5B, EIF4A2, AURKB, CDC42, MED12, SRSF2, PCK2, NCOA3, MAPK1, RALA, PRKCH, SMAD9, PHGDH, MAPK11, TKT, EPHA5, HDAC8, HIF1A, MDM2, PRKAB1, MET, PRKCI, DHFR, LDHB, IKBKB, MAPK7, SMC1A, BCL2L1, MYCL, FGFR1, FOXA1, GATA2, SLC2A2, PIK3R1, PRKAR2A, BMPR1A, GLS, LRRK2, PAF1, PKN1, HK1, NFKB1, G6PD, TERT, TSHZ2, HDAC11, SLC16A4, VEZF1, ENO1, PGK2, RAC1, EPHB6, RELA, ERBB3, SPOP, CDKN1B, H3-5, CBFB, HDAC2, EPHA2, CDKN2A, TWIST1, PFKFB3, AKT3, MAPK10, ERBB2, EPHA10, PGAM2, PAX8, MDM4, GATA3, CTNNB1, MAPK14, PRKAG3, IGF1R, DDR2, TEK, SNAI1, PRKAR1A, ACVR1, CDKN1A, EPHA4, GLI2, LTK, WT1, PRKCQ, STAT5A, CDK11A, SMC3, PDGFRB, LYN
Column: 41467_2018_5815_MOESM7_ESM.xlsx-sgRNA_library-Supplemental_Table_4_Negative-selection_CRISPR_screen_to_uncover_sensitizers_to_BCL-XL_MCL-1_inhibition_in_the_resistant_cell_line_TyKNU
Caption: relative to the rest of the cell lines in that tissue type (Supplementary Table **5**)  Supplementary Data 4

Genes (376): FBP1, HDAC7, SPOP, CDC37, KIT, SOX17, CDK11A, SLC16A7, PRKCH, KMT2A, TBX3, ARID5B, ENO3, AXL, B4GALT3, IKBKE, CTCF, LDHC, HDAC10, IDH3G, PRKAR2B, MAPK3, INTS4, PTCH1, FASN, WT1, TGFBR2, SMAD1, EGFR, GNAQ, SNAI2, PRKCB, INSR, BMPR1A, CDK1, EZH2, MAP2K5, MAPK9, EIF4A2, ARAF, BRAF, PRKAG2, RALA, PRKAA2, TSHZ2, ESRRB, CDKN1B, ADSS2, MAPK11, TET1, FGFR1, ZEB1, STAT2, TLR4, PIK3CG, SOX2, MYCN, FH, PGAM2, ABL1, AKT2, TYK2, FGFR3, HCK, LDHB, NCOA3, CDKN2A, BCL2A1, PKM, PIK3CA, SMC1A, ABL2, SLC2A3, VEZF1, RAF1, PGK1, CDK7, H3C2, SETBP1, FYN, IDH3A, SDHA, PGAM1, FOXA1, EPHB3, SMAD6, SMAD3, AURKA, PDGFRA, SLC16A1, PGD, KDR, TYRO3, HRAS, ERBB2, PRKCI, H1-2, EPHA8, STAT1, PCK1, PRKACB, IGF1R, SIN3A, STK11, EP300, CARD11, H3-3A, BMPR2, CDKN2C, NFE2L2, ACVR2B, TAF1, MECOM, PKN3, BMPR1B, AURKB, PKN1, STAT6, CCND1, CTNNB1, ELF3, LIFR, SMAD7, CHUK, CDKN1A, SMAD9, MYD88, SLC25A1, G6PD, CBL, HSP90AA1, CS, SF3B1, RELA, HIF1A, SMO, DDR1, EPHA3, H2BC5, ZNF217, BDH1, ROCK1, GLI3, CDK3, NANOG, RHOA, SLC2A2, NOTCH4, SKP2, PRKAA1, CDK12, TBL1XR1, YES1, BRD4, HSP90AB1, PGK2, PRKCZ, PRKAR2A, ERBB4, MAPK7, RELB, EPHA5, PDK1, GATA2, LYN, LDHA, RPTOR, RAC1, DNMT3B, PAF1, FOXL2, KRAS, ESR1, IKBKB, THAP11, E2F3, ERCC2, HDAC6, RORA, GPI, STAT4, CCNE1, TIE1, EPHA4, AKT1, SYK, MDM4, SLC16A3, MAP3K8, CDK9, RALB, RAD21, CDK4, MAP2K1, FGFR2, DVL1, MOS, PRX, FGR, NOTCH2, REL, MST1R, MYC, ACVR1B, SLC2A1, MAP3K1, GNA11, U2AF1, MYCL, CDK2, NRAS, EPHA6, MAPK10, EPHA10, RICTOR, BLK, RET, UQCR10, DVL3, SMC3, NEDD9, ERBB3, TALDO1, PKN2, ACVR2A, ACVRL1, STAT5B, JAK3, RGN, HDAC4, MAPK14, FBP2, MDM2, NFE2L3, AKT3, BCL2L1, NFKB1, CREBBP, TSHZ3, EPHA2, EPHA1, DVL2, BCL2L2, PIK3CB, GATA3, PCBP1, EPHB6, HDAC8, PRKCD, GNAS, ACVR1C, CSF1R, JAK1, GLI2, RPS6KB1, NOTCH1, MAP2K2, TEK, NFKB2, PRKAG3, LTK, RPIA, DNMT1, JAK2, FLT3, PDK3, SLC16A4, ESR2, PRKCQ, ENO1, SNAI1, PRKAB2, LCK, SMAD4, CRKL, KAT6A, AURKC, EPHB2, TET2, MET, BTK, PRKCA, MCL1, MAPK12, PRKAB1, IDH2, XIAP, RPL22, PARP10, FGFR4, MTOR, IDH3B, IDH1, PRKCE, EPAS1, TERT, MAPK13, PRKAG1, NOTCH3, TUBD1, SRC, MED12, RPL5, MAPK8IP1, EGR3, MAPK1, PFKFB3, ACVR1, CDK6, ALK, HDAC3, PRKACA, MUSK, LRRK2, AJUBA, CDK5, PAK1, FRK, SRSF2, HDAC2, STAT3, YAP1, PRKCG, HK2, TWIST1, MPL, MAP2K4, FLT1, CBFB, HDAC9, DDR2, PTK2, GLS, ACLY, EPHA7, HDAC11, CAD, KLF4, PRKACG, EPHB4, HDAC5, CDC42, MAPK8, POLQ, PHGDH, PIK3CD, TGFBR1, DHFR, HDAC1, DNMT3A, CDK8, PAX8, PTPN11, EPHB1, CHEK2, GLI1, POU5F1, PRKAR1B, NSD1, LMO1, BCL2, PPP2R1A, HK1, GAPDH, PIK3R1, TKT, TSHR, AR, USP9X, PCK2, H3-5, STAT5A, PRKAR1A, PDGFRB, FOXA2, SMAD2
Column: 41467_2018_5815_MOESM7_ESM.xlsx-TyKNU_screen-Supplemental_Table_4_Negative-selection_CRISPR_screen_to_uncover_sensitizers_to_BCL-XL_MCL-1_inhibition_in_the_resistant_cell_line_TyKNU
Caption: relative to the rest of the cell lines in that tissue type (Supplementary Table **5**)  Supplementary Data 4

Paper: PMC6115427
